Gene lists read by software from the paper's tables and supplementary files (Rummagene). Names were converted to human gene symbols, whatever the organism studied; row order is not kept.

Genes (50): ACTB ADGRG1 ANXA2 APOBEC3G ARPC2 C12orf75 CCL4 CCL5 CD74 CD99 CLIC1 CLIC3 CST7 CX3CR1 FCGR3A FGFBP2 FGR FLNA GBP5 GNLY GZMA GZMB GZMH HLA-DPA1 HLA-DPB1 HLA-DQA1 HLA-DRA HLA-DRB1 HLA-DRB5 IDH2 IFNG IL32 KLRD1 KLRG1 LGALS1 MYL6 NKG7 PFN1 PLEK PPP1CA PRF1 PRSS23 S100A4 SH3BGRL3 SPON2 TGFBR3 TMSB4X TTC38 YWHAQ ZEB2
Column: 41591_2025_3647_MOESM3_ESM.xlsx-Table_3-Genes_used_in_Cytotoxic_Scoring

Genes (9): ATF6 CIITA HIC1 IRF1 RUNX1 SREBF1 STAT1 TBX21 TP53
Column: 41591_2025_3647_MOESM3_ESM.xlsx-Table_4-source; 41591_2025_3647_MOESM13_ESM.xlsx-ExtFig4b-TF

Genes (28): B3GAT1 CCL4 CCR4 CCR6 CCR8 CD27 CD4 CD69 CD8A CTLA4 CX3CR1 CXCR3 CXCR5 ENTPD1 FCRL6 FOXP3 GNLY GZMB IFNG IL32 IL7R ITGAE KLRC1 KLRC2 NCAM1 PRF1 TIGIT TNF
Column: 41591_2025_3647_MOESM3_ESM.xlsx-Table_5-Unnamed_2

Genes (29): ARHGAP15 CCL4 CCR7 CD27 CD74 CMC1 COTL1 DUSP1 DUSP2 FCMR FGFBP2 FXYD2 GNLY GZMB GZMH GZMK H4C3 HMGB2 IL7R KLRB1 LEF1 LGALS3 LTB MAL NCR3 NKG7 PLP2 STMN1 TUBA1B
Column: 41591_2025_3647_MOESM13_ESM.xlsx-ExtFig4e-Unnamed_0

Paper: PMC12283384
